Source: Rummagene, which extracts columns of genes from supplementary tables. Genes are given as human symbols even where the study used another organism, and not in the table's order.

Genes (6): ALDH2, DNM3, KALRN, METTL1, TPM4, ZNF831
Column: mmc1.pdf-2-Open; mmc3.pdf-12-Open

Paper: PMC12461026
